Gene lists read by software from the paper's tables and supplementary files (Rummagene). Names were converted to human gene symbols, whatever the organism studied; row order is not kept.

Genes (23): APOE, EGFR, ERBB2, ERBB3, FOXO1, GRB2, GSK3B, ITCH, JUN, MAPK8, MXD4, NCK1, NCSTN, PAK1, PAK3, PAK6, PIK3R1, PRKCE, PRKD1, PTPN12, RRAS2, SPARC, YES1
Column: Table2.xls-ERBB_pathway-ERBB_pathway

Paper: PMC13500216
